Paper: PMC12164206
Gene lists read by software from the paper's tables and supplementary files (Rummagene). Names were converted to human gene symbols, whatever the organism studied; row order is not kept.

Column: 13062_2025_653_MOESM6_ESM.docx-1-Gene
Genes (7): CDH11, GAPDH, IDH1, NQO1, RPL15, RPS6KA2, SOD3
